Paper: PMC8467359
Source: Rummagene, which extracts columns of genes from supplementary tables. Genes are given as human symbols even where the study used another organism, and not in the table's order.

Column: ijms-22-09881.nxml--Gene
Caption: and GAPDH were determined using specific universal probe library primer-probe sets or gene-specific primers (**Table 2**)  Oligonucleotide primers used for quantitative RT-PCRCD86CD206TGFβPERKIRE1CHOPSigmar1BipATF6Caspase3β-ActinGAPDH
Genes (7): ATF6, CD86, DDIT3, EIF2AK3, ERN1, GAPDH, MRC1
